Source: Rummagene, which extracts columns of genes from supplementary tables. Genes are given as human symbols even where the study used another organism, and not in the table's order.

Genes (7): CD163, CD4, CD68, CD8A, CR2, FOXP3, PECAM1
Column: 262_2026_4549_MOESM1_ESM.docx-0-Marker

Paper: PMC13812269
